Source: Rummagene, which extracts columns of genes from supplementary tables. Genes are given as human symbols even where the study used another organism, and not in the table's order.

Genes (13): CCT4, CD83, COX7C, CPSF7, FAP, GRHPR, GSTP1, IGLL5, NSMCE4A, ST6GAL1, SYNE2, TMSB4X, VMP1
Column: 41388_2020_1614_MOESM3_ESM.xlsx-S11-Unnamed_4
Caption: splicing, using a background distribution built from ~4200 normal and cancer samples (Supplementary Table **1**)  Supplementary Tables

Paper: PMC7892346 (part 3 of 3)
